Paper: PMC10634839 (part 1 of 2)
Source: Rummagene, which extracts columns of genes from supplementary tables. Genes are given as human symbols even where the study used another organism, and not in the table's order.

Column: media-2.xlsx-Table_of_Contents-Table_Number
Caption: allele frequency (MAF) of ≥ 0.01 across autosomes and the X chromosome (Table 1; **Tables S1**)
Genes (13): RPS24, RPS16, RPS25, RPS19, RPS17, RPS15, PSMD1, RPS21, RPS18, RPS13, RPS20, RPS23, RPS5

Column: media-2.xlsx-S14-Unnamed_11
Caption: allele frequency (MAF) of ≥ 0.01 across autosomes and the X chromosome (Table 1; **Tables S1**)
Genes (874): ZNF341, PCNX1, PITPNM2, EML6, TMEM60, UQCC1, NOTCH4, MKRN2OS, ZFP1, TBX18, EPB41L4B, STK24, RAB11FIP4, ESRRA, ARID4A, TTBK2, DBNDD1, SLC12A8, MACF1, NADK, SIRAL2, CETP, BNIPL, TFEB, PHF20, VSX1, ADCY9, KLF16, HBEGF, RFLNA, PRRC2A, APOE, LASP1, SETD2, NCR3LG1, LIN54, AXIN1, ANKRD28, M6PR, ITIH1, NOTCH2, CEP68, HNRNPK, INSR, PDCL2, VPS13A, NUDCD3, KLF3, ZNF318, TNRC6A, CMIP, TBX15, PPARG, PRMT6, KIAA0753, HEY2, COX4I2, TAOK2, PEMT, CADM2, H1-7, BPTF, NR1I2, TSHZ2, PSMB10, MAP3K3, USP36, MAPKBP1, ATP1B2, FOXO3, GDF5, UBE2R2, TXNL4B, GIMAP7, C10orf88, BMP7, YEATS2, SLC14A2, EYA2, FOXN3, PBRM1, KCTD10, NBEAL1, IPO9, CCDC51, DNAH1, SIPA1L3, MXRA7, RERE, PCGF3, HMGB1, WDR12, PAM, VEGFB, SMG6, SERPINH1, ARID1A, IRF5, RPL23A, SBSN, NME7, JPH2, PACS1, BCL2L11, ITGA1, EVI5, SH3YL1, ALKBH5, FDPS, KANSL1, LCORL, MKLN1, SEC16A, TMEM108, QTGAL, PGPEP1, C2CD2L, NRG1, RNF130, CPNE4, SEMA3C, NSFL1C, RBCK1, NID2, GLS2, AMPD2, SZT2, ERGIC2, DNM3, GALK2, FN3K, ZNF800, MAFB, CABLES1, NEDD4L, TTC12, TFR2, TRANK1, SNX10, ALG8, RTN4RL1, CDH13, INKA2, PLAGL2, TLCD3B, AP3D1, PLXNC1, TGFB1, ABCB9, JOSD1, SLC26A2, FGF21, CELF1, NIBAN1, XPR1, CACNB3, DAGLB, SHLD1, LAMC1, CAST, NOVA2, NOS3, CLEC4M, SECISBP2L, BCL2L2, KDM2B, HDAC7, VPS53, GPCPD1, VCL, CNIH4, PDCD5, SKAP1, EDNRB, TUFM, TRABD, CYBRD1, AP1S1, CLN8, BOP1, JMJD1C, PLXNB2, ERAL1, DOT1L, TIMM17A, MAP3K4, GAB2, SNX31, DGKQ, RGS17, NUP160, STYXL1, DLG1, OGFOD1, EPB41L2, BRI3, EXOSC9, HIPK2, GFPT1, SIK3, HSD17B12, PRDM16, PIAS1, MTTP, DCAF16, ZNF101, PKD2L1, ABCA1, ZNF75A, MTMR3, RAB24, UQCR10, CBX1, SLC35F5, EDNRA, DEFB136, OCEL1, MYO9B, MAST3, HRCT1, COL16A1, CTNNB1, SLC67A1, CHTF8, KLF14, UNC13D, ZNF652, MTOR, IMP3, MARK3, KANK2, CD300LG, IFT38, FBRSL1, PITPNC1, NEK6, NLRC5, FES, SCRIB, RETREG3, CARMIL2, TMEM219, LMX1B, ILF3, CD163L1, PRKD2, KSR2, KLC1, FLT1, PNKD, INSIG1, ZNF827, MED23, IP6K2, TTC39B, BCKDHB, ATF1, DGKG, IGSF9B, TERF2, ARL14EP, DPP3, FBXL13, GNRH2, OTUD7B, RYK, FRK, RFX7, ATP5MF, ANKRD26, ZNF609, ZC3HAV1, FGF6, SF3B2, ZBTB45, EIF2B2, PSMG2, SSH2, HIP1, SCYL1, CHAF1A, GSE1, FAIM2, UBALD2, LMF1, CLCNKA, VIL1, ACYP2, ASXL2, SLC38A9, PCK1, TMEM107, RALY, FAM187B, CES1, RBBP5, IP6K3, DYNC2LI1, ZSCAN31, TCF7L2, CEP192, SH3PXD2B, BMP1, BRWD1, PTH1R, YES1, MINDY2, ARL15, STX1B, ICA1L, COL4A1, PTCH1, UBE2L3, TRIP6, DMGDH, RNASEH2B, ZFHX3, NTHL1, HSPA4, COL7A1, CRYBA2, SEMA7A, CNOT1, ZC3H12C, TDRD15, MPHOSPH9, SH2B1, SPOUT1, AHNAK, HBP1, SIRT3, FGFR1, BAIAP2L2, APOC3, RBMS1, EHBP1, DET1, TRIM54, GNL2, AFF3, VPS11, UBE2L5, NVL, FARP2, N4BP2L2, CDC16, MST1R, CFL1, PPP5C, SHTN1, KDSR, LILRB5, ZFP36L1, UBXN7, LTBP2, ARHGAP39, HSD17B13, RNF25, PRKAG3, PTTG1IP, SORCS2, BICD2, MCF2L, TBC1D14, CABIN1, IGF2BP2, CAMTA1, MAST4, SLC2A4, DLAT, GPC6, SCUBE3, ITCH, PDGFC, DEF6, POLR2L, TTLL4, MORF4L1, DNAJC27, NEK4, EMILIN2, TPRA1, ACSL6, NMT1, SUGP1, PROX2, PIM3, FAM234A, SCEL, FPR1, ERLIN1, CELSR2, ADH1C, HTT, DPY19L3, FGR, PHF13, PHC2, HAUS6, SENP3, ZMAT2, EDEM2, LEPR, SYNPO2L, AKR1C1, ZNF638, PXK, CPLX3, CREB1, WNT6, RBM6, CYTL1, XRCC6, ZBTB20, TRIM41, UBASH3B, TP53, PA2G4, GIP, CYP4F12, ITGB6, MAP3K1, USP14, KDF1, CSF1, TNFAIP8, NUCKS1, GOLGA3, SHC1, A2M, VIT, COL6A1, GPIHBP1, AMBRA1, OTUB1, MLX, ABCA8, POFUT3, CRTAC1, FGD5, MADD, AFG2A, AURKAIP1, LDLRAP1, CPEB4, C2, DIDO1, PAWR, ATXN1L, DPEP1, CYSTM1, PCMTD2, CHFR, PLEKHA1, HLA-DRB5, UHRF1, HMGN1, SRRM1, CDC123, SKAP2, APOL6, TET2, ACSL5, GSC, TRAF1, PGS1, LPL, MAPT, EML1, PLK2, SF3A3, GRM7, SACS, HERC1, LSM4, PIDD1, CTSF, PSKH1, ID1, PLEKHH1, DAB2IP, DSTYK, CCT6A, GOLGA2, NPC1, ATP2A1, KLF13, RAD51, PHIP, CLNS1A, GPN3, TRIM65, ZNRF3, NYNRIN, ZMIZ2, PEX6, OPRL1, TSC22D2, ARHGEF25, FGFRL1, PKP4, FNDC3B, TRIM13, LIMK1, KIAA1328, SCD5, PRR16, CLCN6, HOMEZ, NFIX, RALGAPA1, PPP1R13B, LRRC10B, LMAN2, DMRT2, SLC7A10, SNRPC, CPLX4, TRIM5, CD160, LIG3, JUND, NUCB2, NPAS4, CLP1, MMP9, SLC5A6, WASF3, ZBTB7A, KPNB1, HNRNPUL1, SOAT2, GNA12, ADGRG6, PDE3A, ERBB3, ABCC8, CWF19L1, ZDHHC18, FDFT1, TRMT10C, FXR2, CAPRIN2, CASKIN2, RRH, PLEKHG4, CKAP5, MNS1, MMAB, ELF1, C1S, GYS2, FASN, LOXL4, MKX, RABGAP1L, C19orf47, CORO1C, POC5, HHIPL1, KDM3B, HAX1, ILRUN, SDHA, SDCCAG8, FUT2, MRAS, ACACB, PGP, TRAF3, GLP2R, OIT3, CHLSN, PSD4, SP4, CYTH1, CCDC157, PROCA1, STAB1, ADH1B, EYA3, KNTC1, RAC1, MAP1B, ASPSCR1, PPP1CB, KMT5A, TUSC3, EXOC7, SETD1A, C1GALT1, DENND4C, ABTB1, AEBP1, CPT1A, GATAD2A, SMARCA4, COBLL1, HR, HECTD4, PLCB3, DPYSL2, MYBPC3, ANAPC4, ATP10A, AFF1, IPO8, SHROOM3, KANK3, RABGAP1, NPEPPS, MECR, HACD3, BAHD1, MIA3, LRRFIP2, LITAF, GCKR, UBE2I, PNPLA3, TOM1, MIER3, GPSM1, FAM117B, YWHAZ, USP39, PAFAH1B2, NISCH, TPD52L2, TIMCC, UBR4, KDM2A, SLC2A4RG, POM121C, BMP8A, EFEMP1, RELA, EXOC4, IP6K1, LLGL1, USP4, PRKN, HCAR1, FARSA, PLCE1, PRUNE1, FFAR4, MLXIP, IQCH, CD79B, PDXDC1, GNB1, DISP2, RNF157, CAVIN1, RTN4, FBXL18, RSRC1, HAVCR1, FKRP, ZZEF1, PDCD6IP, TMEM175, LMAN1L, SLC27A5, DENND1A, RRBP1, NF2, XPO1, POR, NFIL3, SPATA17, PDCD6, PMFBP1, RAB2A, MAPDA, PSME4, LRBA, ASXL3, CIBAR2, FOSL2, ENPEP, DIP2B, STARD3, FCGRT, FHL3, HMGXB4, TRPS1, AURKB, THADA, LMBR1L, PFKFB4, PDS5B, RPL22, POLR1A, SNX19, THOP1, GUCY1A1, SREBF1, REEP3, AOC1, PACRG, ATAD5, SGF29, CENPW, FAF1, EEF1B2, SKIC2, PPM1K, XYLB, BMF, OR51E1, CTU2, CPEB3, DNAJC13, TRIM28, ADARB1, DCST2, OPTC, KAT8, SPRYD4, AGPAT5, ERGIC3, HLA-C, HERC4, INTS4, DLEU7, PHF7, C20orf203, MLXIPL, CCDC81, PTPRJ, RAPGEF5, CFDP1, PLTP, EFNA1, LAMB1, LOXL1, FAM13A, MON1A, ZFAND2A, PPP2R2A, LAMB2, PLXND1, RSPO3, SLC9B1, PCIF1, VKORC1, MACO1, SENP2, HGFAC, STARD6, JAZF1, MAST2, SENP1, MFAP2, RNF185, RAPSN, CDH1, ELL, AGBL2, PSMD3, USP34, SH3TC2, SBF2, CENPP, AGMO, TCEA2, GALNT6, NPNT, AKAP6, RC3H1, NKX6-3, SLC20A2, AKIRIN1, ZNF100, H2BC5, AGT, SLC49A4, SULT1C2, FADS2, GPR88, GALNT2, TSKU, COG5, NAT14, EZH1, ADAMTS7, ATP8B1, KDM5A, WDR26, NHSL3, CPA1, FABP1, NFE2L2, ITGB5, BNC2, DNMT3B, TTLL11, YAP1, FBLN5, LIPA, RERG, RBL2, ACVR1C, SDC4, EXOG, EFR3B, ADCY3, RSBN1L, ZBTB38, APOLD1, HOXC4, ARHGEF26, GIGYF2, CNTLN, BMPR2, EEF1A2, MLLT10, CCDC92, TRIM63, FAM222B, JAKMIP3, NLRC3, SBNO1, HMGCR, PKD1, PHC1, LRCH1, FAM227A, SNX11, THRB, YLPM1, SENP6, SLC33A1, VGLL3, PHF2, TOP3A, GNAI1, USP19, ESRRG, AMPD3, TOGARAM2, LRRC69, DDX5, BAP1, ADK, SGIP1, DTX3L, MOGAT2, CTSB, COL5A3, NME9, ITGA9, KCNJ12, TNRC6B, GAS6, PDE4C, L3MBTL3, ABCG8, DYNC1I2, TAL1, SLC38A2, S100PBP, PPM1E, PRKRIP1, ARHGEF15, SCRN3, ELP1, CYP20A1, VEGFA, HCRTR2, SRPK2, FUBP1

Column: media-2.xlsx-S14-Unnamed_21
Caption: allele frequency (MAF) of ≥ 0.01 across autosomes and the X chromosome (Table 1; **Tables S1**)
Genes (1331): GPR88, EDC3, FAM13A, ATG9B, COL8A1, CCDC12, VEGFA, TSSK6, XKR9, CADM2, HIP1, APOL6, PPM1A, FAM227A, NMT1, COL5A3, GPX1, GJA1, EEF1G, CAPRIN2, SETD2, PRR16, ZNF341, NDUFA2, MPHOSPH9, LMAN2, AGMO, PRDM4, GPANK1, GNAI2, NEDD4L, ATP2A3, DENND1A, USP36, SPAG4, WARS1, EDNRA, SEL1L3, SNX31, RFLNA, TRIM63, PITPNC1, NOS3, SLC9B1, MUC8, FDPS, DISP2, FAM162A, ZMIZ2, PHYHIP, TNFAIP8, ITGB5, IFI35, PDGFD, TIGAR, DNAJC11, CDC16, CAND1, FNTA, FLNB, RSRC1, PGAM2, PNPO, SAXO1, ZNF408, PLA2G6, HCRTR2, ZNF582, RGS19, TMX2, ARL17B, TRIM24, COG8, THAP3, KCTD13, GSDMA, JAZF1, MYH7B, CENPP, FKRP, FGF2, MFAP2, ARPC3, CDH1, METTL21A, UBE2L3, GALNT6, ATP5MC1, NEIL1, DPAGT1, RHOA, HHIPL1, SLC38A2, ACOX1, CCDC61, INSR, ADAMTS7, FLRT2, IKZF4, PDIK1L, MEGF9, PLXND1, MTRFR, ZIM2, GSTT1, NAA60, DHODH, MAFF, NDUFS1, EXOSC6, CIAO1, DPY19L3, CORO1C, PLEKHA1, PRDM8, BNIPL, TRAF3, CCNA2, TBL2, PCYOX1, JMJD7-PLA2G4B, DCBLD1, USP14, SKA2, TAS1R3, GRM7, PGAP3, NDST1, BCS1L, OBI1, TCTA, CILP2, FAM234A, PEX6, NOP58, TCF21, ROM1, MOGAT2, B9D1, LRRC69, MED24, RRBP1, NUDT18, ERP29, SRA1, DEF6, DNAH10, ITGA9, WASF3, HMGCR, KCNJ2, ZFP1, PRR14, ARL17A, CDH11, HPR, DLC1, YPEL4, ZSCAN9, EIF3C, BAG4, MPI, NUAK2, EEF1A2, IGHMBP2, TOMM22, RBCK1, ZNF672, KLF3, MRAS, PSMG1, SKIC2, DMAC2, PDE3A, ACP1, ASB16, TBCE, PDCD5, C20orf203, COL16A1, RAPGEF5, UBALD2, CEP68, SLC12A4, QTGAL, AFAP1, TMEM170A, APOL5, TBX15, POLR1A, EPHA2, RPAP2, TCP11, ORC4, TSC22D2, OGFOD2, PSRC1, CPXM1, CENPO, MKRN2, HM13, CTSB, UBAP1, DAB2IP, IZUMO1, CCDC77, FAM219B, TRAF4, SBF2, DHX36, RAB26, TMBIM1, PLEKHH2, PHTF2, PRUNE1, HAUS6, ZNF571, MAP3K3, AP3M1, GCDH, RAC3, TMEM115, TRIM8, BAG6, ZNRF3, CYB561D2, NISCH, RPP25, PPP4C, BNIP3L, DNAJC13, THAP9, GLE1, COPRS, PLD3, NAGLU, TSC2, RCVRN, ID4, HSPBAP1, STC1, AIF1, MLH1, WIPF1, AP1S1, NPIPB7, AAGAB, DDX5, FOXN3, HINFP, CYP17A1, HNRNPA2B1, THRB, BCL2L2, CYTH1, SMARCA4, DCAF16, LLGL2, AGAP5, FNBP4, BRICD5, MAST4, DDX17, TMEM147, CHAC1, CNIH2, GSTM3, HLA-DRB1, IP6K2, TERF2, SUOX, USP35, GOSR2, ODF2, NT5DC1, KLC1, GPIHBP1, LIMK1, PPP2R1B, MB, HMGXB3, USP19, RRAGC, EML1, TTC9B, CLCN6, VAMP5, TMEM81, ZBTB45, TRIM73, KCNU1, UCN2, CSF1, ATP2A1, PEMT, EYA3, DPYSL4, EEF1AKMT2, PGPEP1, COMMD7, PDCD6IP, GNL3, ZCCHC8, LRRC8C, DNMT3B, TMEM150C, GTF2IRD2, PLEKHM2, FGD5, NEK4, CD163, C14orf39, TIMP4, MYCBP2, GPER1, TMEM165, TRIM65, ZBTB20, ADAM10, LRRC45, ILF3, GSTM5, CTNNB1, WDR81, LAMP1, YWHAZ, PELO, HOXA9, KPNA2, BTD, MED19, MCF2L, NOL12, SENP2, ATP13A1, LTBP3, KCNJ12, POFUT4, MRPS6, PHF20, LRRC24, RNF157, EXOG, ALOX12, EXOC4, KLHDC10, SDC4, TMEM258, PLEKHO2, PHLDB2, TMEM176B, ZZEF1, GNA12, PNPLA2, YDJC, SPATA17, DNASE1, SSC5D, LPL, SLC20A2, ZNF667, ZNF362, ARHGEF25, VIT, FBXL18, SSC4D, HOXC8, CCDC92, NRG1, LMBR1L, UPK3B, CEP170, ARID5A, BDNF, MUSTN1, TUBGCP4, KLF13, RAPGEF4, SPATA25, MPDU1, GFPT1, MAPKAP1, DYNC1I2, PPP1CB, XPO1, PLTP, HIRIP3, STEAP1, USP53, ABTB1, TOM1L2, TUBG2, KANSL1, EIF4A1, MLH3, CIAO3, RAD9A, DMRT2, TOP3A, SPTAN1, ERICH4, FADS1, NUTF2, SIRT3, UBE2I, RABGAP1, GAS6, KDM4B, JOSD1, BRWD1, SLC12A8, NDUFA7, CEP192, GSC, ACHE, TAF11, RNF115, SERPINH1, JPH2, SUSD2, CASTOR1, DTD2, VPS37D, STEAP1B, NIPSNAP1, TLR9, ASXL3, TRPC4AP, CWF19L1, POR, EMILIN2, SPATA2L, SEMA3D, RERE, GUCY1A1, SEMA3F, FRRS1L, RALGAPA1, NANP, HMGN3, PAWR, NDUFAF3, CPT1A, SDC1, TFEB, GPC6, A2M, ZC3H12C, NFE2L3, TP53, ATP2B4, NLRC5, SF3A2, FNIP1, CEP95, TMEM219, POM121C, ZNF800, FARSA, CDK2AP1, FES, ARHGAP1, HMGN2, BLTP3A, RBPJ, SGCB, FKBP2, EML3, RPS26, MAK16, EDEM3, C1S, LRRFIP2, NPNT, CALR, NME7, YES1, MLXIPL, VPS53, CENPW, ANKRD44, ELL, CDKN1B, PROCA1, FUT1, TPGS2, SLC67A1, ADH1C, MICU1, PISD, DDX42, DET1, ADARB1, TNRC6B, ILRUN, TMEM127, ACTN3, EXOC7, COL4A1, FGFR1, E2F1, ASCC2, LTBP2, KDM3A, TSC22D1, ACOXL, ATP13A2, PNKD, C10orf88, EXOSC5, TRIOBP, HMGXB4, PLXNB2, ZNF142, MTREX, NDUFAF6, TSC22D4, LIPA, SP4, FCGR2A, PTPN11, PDIA3, SIRAL2, UQCC1, B3GNT9, SCD, CNIH4, RYK, ITGB6, ITGA1, SLC26A1, ISYNA1, HAX1, ANAPC4, TTC12, BRI3, ARFRP1, ARL14EP, SNX19, ME3, GRB14, ZNF71, CDKN2C, NPIPA3, ADK, RMDN3, CCS, ZNF668, RIC8B, MTCH2, CYSTM1, STEAP2, EMG1, LEKR1, SPECC1L, NFE2L2, ACSS1, ACVR2A, TRPT1, PTGER3, DNLZ, MVB12A, JMJD1C, SOAT2, CBX3, CRIP3, EFCAB5, L3MBTL3, NADK, SIRT4, RETSAT, EYA2, SEMA3C, ACE, VGLL3, UBAP2, CEBPA, TIMM17A, HYAL1, GALNT2, COPG2, RNF103-CHMP3, GPAT2, TFDP2, JMY, ZNF664, STK24, HMBS, IGFBP5, PEG3, MRPS26, TRPS1, DPP3, HOXA11, ZNF652, TSPAN4, RFTN2, RHBDL1, CPNE4, AGPAT4, PRR15L, RASSF1, CPA4, ZNF470, BCKDHA, EPM2AIP1, STAB1, IMP3, SREBF2, FCGR2B, BNC2, LMX1B, YAP1, PHIP, UBTD2, DLAT, CYBRD1, ZNF554, GAB2, SLC12A5, PTPN23, COL6A1, GYS2, R3HCC1L, ATP8B3, PDGFC, EGFL8, CDAN1, SRR, CORO6, HDDC2, DAGLB, SSH2, ADM, INTS11, MAEA, SLC19A1, NDUFS5, RBM6, FXYD1, BTBD8, ALKBH5, CPA1, DGKD, ZBTB42, ADAMTS9, TCF7, SLC33A1, XRCC3, TET2, HOXC4, GRIK2, SIK3, ZMAT2, LNX2, EML6, YLPM1, CLN8, MAP6D1, GPBAR1, HAGHL, DNALI1, ARPIN-AP3S2, B4GALNT1, RBBP5, LAMB1, VN1R1, FHL3, TLCD1, RAB2A, TAL1, ANK1, LDLRAP1, GH1, LEPR, HDGFL3, SULT1C2, POLI, PRMT6, SH2B1, KSR2, MPV17L2, CLEC4M, BMP7, CIRSR, RNF207, FAM185A, BMP2, CLN6, MST1R, TMEM60, VPS13A, UBXN7, RPS6KB1, CCT6A, LLGL1, FABP1, ZNF76, TRMT61B, NFIX, LACTB2, TCEA2, HLA-B, HYOU1, SETD9, PKN3, VCAM1, CDH13, ELOVL1, GNMT, CD300LG, MRPL38, ENTREP3, TTC19, UPF3A, MXRA7, PIDD1, SLC2A4RG, HCAR3, DGKQ, ATP6V1G2, GUCY1B1, STMN3, PPP1R16A, NAA16, FGR, CCNE2, SCAMP2, LRP3, RHBDL2, LRIT3, HIPK2, TNFSF13, PABPC4, TC2N, MAN2C1, SPRYD4, HNRNPK, PHC1, ZC3HAV1, CPSF4, TRAF1, PLEKHH1, GYPE, CEP76, SH3PXD2B, CITED2, GSTM2, ANKDD1B, NFATC4, SSBP4, ACVR2B, ZNF646, PDF, SLC5A11, RANBP10, MRPS30, XPR1, EVI5, TRIM13, ZFHX3, NSG2, ATP5MC2, RPS6, MIF, ADAM17, CIMAP1A, TSHZ2, BLOC1S2, CCDC97, CHMP3, ZKSCAN5, AKT1, NFS1, FARP2, BARX1, AGPAT5, NTHL1, GEN1, FDX1, PXMP4, TUSC3, MMP16, IRAK1BP1, SCAMP5, CCDC116, CES1, EHBP1, SLC5A6, UBE3B, FFAR4, ZBTB38, ITCH, ZNF148, CFDP1, HMGB1, TIPARP, BCL7B, IVD, BMP1, CNTLN, RAB1A, CDK11A, FLII, NIPSNAP2, ULK3, RALY, GIMAP4, WDR76, ADCY3, AGER, ATF6B, PIH1D2, ICA1L, DAB2, CD40, KDM2B, EEF2, MBD2, MMP23B, IRF5, PWP1, PROCR, ADH1A, SLC25A12, TSLIG2, CEP83, ZFP36L1, TPRA1, WDR12, WDR55, EIF2B2, SCAMP3, PPP5C, NRN1L, PKP4, FEN1, APOC4, C1orf56, SMG6, SDCCAG8, PTTG1IP, ZDHHC1, FPR3, RNFT1, APOC2, OVCA2, SPATS2, CD81, HERC1, AXIN1, YIF1A, HOXB7, CABLES1, ATXN2L, ZNF419, ARG1, TBC1D14, DCLK2, EIF4G2, RBP4, IRX3, DALRD3, PTCH1, ETV5, SLC2A4, THNSL2, LTBR, PCGF3, RAB24, MZF1, RNF215, MEAF6, ZNF23, USP37, RNF112, RNF123, EXOSC10, NCR3LG1, NBEAL1, H2AJ, FRK, APOE, N4BP2L2, RBL2, AAK1, CELF4, PHC2, IQCN, PLCD4, HBZ, PCNX1, HCAR2, IPPK, RGS17, SLC24A1, PSMC3, GNAI1, ABHD12, FERMT1, INTS4, MSH5, BCKDHB, SLC4A9, WNT6, CDYL2, ELL3, ZDHHC24, LRRC14, IGFBP6, DLG1, COL7A1, HTT, ASXL2, HOXB6, ERLEC1, NPC1, TMEM108, NBPF1, NUCKS1, NET1, CPA5, FAM180B, YWHAQ, OPRL1, TRMT6, LRRC37A2, INKA2, ATF1, SOX7, THRSP, SHBG, LOXL1, PCOLCE2, KLF14, SRRT, C19orf47, DRG2, M6PR, TSEN2, NID2, HSPA4, PRIM1, ACAP3, SLC2A11, SLC26A4, ERGIC2, SPATA31C2, STRBP, CRTAC1, HCN3, SNX11, SF3A3, UBE2R2, CDK11B, SRD5A3, ZNF100, MIP, TBC1D13, ATP1B2, SERPINF2, SMC4, KIZ, HSD17B12, DDT, KIF24, UBE2Z, RTN4, BCL2L11, SHTN1, HORMAD2, MSX1, H2BC5, SLC14A2, DGAT1, AKTIP, UQCC5, GSK3B, MGA, PAFAH1B2, NF1, NFKBIL1, OTUD7B, PSD2, LEMD2, GSTM4, HLA-DRB5, AAMP, PSMB7, PACS1, OR51E1, CBY1, SIDT2, KLHL8, OCEL1, HOXC5, UTP4, ZSCAN29, IP6K3, LMAN1, DDTL, PKD1, CLOCK, CRLS1, FURIN, ARSG, HOXB8, DOC2A, ABCA8, RGS12, STARD3, GID8, ZBED5, DLD, NICN1, PIM3, PGS1, HLA-DQB1, C4B, LIME1, EIF2S2, BAZ1B, PMPCA, FGF9, LASP1NB, PCMTD2, SH3TC2, TUBA1B, ZDHHC18, ADGRG6, NPAS3, KAT8, APOB, FLT1, LITAF, CLCNKB, XYLB, PRKAR2A, TGFB1, DYNC2LI1, EYA1, IGSF9B, RMC1, PRKD1, MAST1, SV2A, REEP2, RIMKLB, KANK2, TRMT10A, SKAP2, IFT81, VIRMA, ABCG8, IZUMO4, ATRAID, TNFSF10, ATP8B1, MLXIP, CDC20, POLM, MCRS1, SENP7, CHST4, CAD, GATD1, CLDN23, COX5A, MXD3, DPYSL2, MPP3, EFEMP1, TEFM, MECR, PFKM, SMLR1, SPAAR, HBEGF, IPO8, ARPC2, ABCA1, UBASH3B, PLPP5, DND1, GSTM1, PGP, RNF130, EIF3CL, WIPI1, ESRRA, ENPEP, ZNF263, CEBPG, TMEM176A, CACNB3, KDSR, ZGPAT, RSPO3, SHROOM3, ZNG1A, FCGRT, ARNT, KIAA0753, LIMD2, NEIL2, UBAP2L, QKI, CD79B, UTP11, ABLIM3, PROX2, SNRPC, CATSPERZ, ESRRG, OGFOD1, ZNF200, MAST2, TRIM28, SENP3, TRAK2, NDRG4, DTX2, ZDHHC6, PACRG, ROCK2, EPN2, CYP2A6, XPO6, SLC16A13, TMCO6, TTC39B, GLP2R, RBFOX2, MRPS14, RFX7, TMEM167B, HERPUD2, FNDC3B, VEGFB, MAP1B, C1QTNF4, MYO9B, ERLIN1, QRICH1, AFF3, ZNF513, SNX10, LKAAEAR1, PRRX1, BMF, NAB1, NDUFS3, TESMIN, PLK2, CTNNAL1, EMILIN1, MTA2, ARHGEF19, MAST3, MCL1, PLPP3, YJEFN3, EFNA1, RNF40, PLA2G4B, MTSS2, SLC37A4, ZNF703, CAMTA1, THBS3, VIL1, MUC1, ZBTB7B, AP3S2, ALDH2, SSTR2, GSTT2B, PRDX5, SNN, CXXC5, SLC48A1, IRS1, PPP1R13B, MFSD6, NPIPB9, SLC35E2B, KIF3B, C4A, TRIM5, GIGYF2, NSFL1C, VMA12, CARF, COX14, LMF1, FBF1, SREBF1, MRPL21, AMT, HERC4, TEX9, KMT5A, CMIP, TEX14, CCND2, FAM117B, NR1H3, SNAPC4, CABIN1, NEURL2, PTH1R, MKRN2OS, ELMO3, VAMP2, PFDN1, NPEPPS, INHBB, STK36, OTUB1, GOLGA4, SLC27A4, G6PC2, ABCG5, DNAJC5, IFT38, MARK3, RNF181, IK, SORCS2, CDKN2B, TSPYL6, SDHA, RFT1, IRF2BPL, TIMD4, MAPK15, LSM4, FAIM2, ZFP28, AP5B1, GPCPD1, FN3K, TOM1, SSR3, AOC1, PALM2AKAP2, FUBP1, RTN4RL1, ERLIN2, RFLNB, S100PBP, TAGLN, PLCE1, CYP1A1, THBS1, BSCL2, PSTK, CETP, JMJD8, HDGF, FST, PHF19, NBEAL2, ZNF827, SEMA5A, WBP4, IDUA, CEP170B, SPTBN1, GSE1, SESN3, HOMEZ, DEGS1, MAP2K6, LIG3, SLC33A2, FILIP1, MACO1, SPOUT1, TSKU, HRCT1, MYO15A, MPND, ATP10A, RSBN1L, DNAH17, GIN1, ZNF638, PNPLA3, LRCH1, SEMA3B, PCK1, ZNF641, SPRY4, EDNRB, CHSY3, LRRC10B, CPEB4, LILRB5, SERPINC1, EVI2A, CSK, ACER2, NTN5, FOXN4, IGF2BP2, SHANK3, CHFR, MEST, MAFB, C1GALT1, RMI1, NUDCD3, CLIC4, ACVR1C, HOXB9, HSD3B7, ENDOG, MDK, LHCGR, RBPMS2, METTL25B, TIGD6, CNOT9, MFAP5, RPUSD2, ERBB2, IL6, MST1, HLA-DQA2, ZNF713

Column: media-2.xlsx-S14-Unnamed_22
Caption: allele frequency (MAF) of ≥ 0.01 across autosomes and the X chromosome (Table 1; **Tables S1**)
Genes (1323): SIDT2, SERPINC1, CD40, IZUMO4, LASP1NB, GPC6, APOE, DNMT3B, TBC1D14, PEMT, GEN1, MTA2, RNF181, TCF21, SIRT3, RTN4, ITGA1, ZC3HAV1, MECR, LIME1, MOGAT2, PKP4, SF3A2, NIPSNAP1, SAXO1, DCBLD1, AGMO, COL16A1, UBE2Z, UCN2, PLEKHH2, LMX1B, SLC4A9, SPATA17, PRKD1, TRAF1, EFEMP1, MVB12A, PNKD, SLC12A5, ADAMTS9, SPATA25, SLC27A4, VAMP5, CBY1, PHF20, ACP1, WDR81, RPS6, CCDC97, FABP1, ZNF703, BLOC1S2, CD163, LIPA, AP3M1, CTNNB1, RYK, BMP7, TMEM115, BCKDHB, DLG1, DYNC1I2, SOAT2, THRSP, DGAT1, ORC4, CD79B, NF1, DNAJC13, HBEGF, RTN4RL1, ABLIM3, ZDHHC1, AAMP, KDSR, CLOCK, ITGA9, PCOLCE2, LRRC14, RNFT1, AGER, PTCH1, MPDU1, TRPT1, PRR15L, PGAP3, VPS37D, EIF2B2, DPP3, ELOVL1, NDUFAF6, FCGR2B, GFPT1, CYSTM1, GSDMA, COL5A3, LMBR1L, DLC1, PTPN23, DNAJC11, NBEAL2, PHTF2, ATF6B, OGFOD1, EYA3, EMILIN2, EML1, HOXC4, FKRP, REEP2, CENPP, GAS6, PPP2R1B, LRIT3, PLXND1, EEF2, ETV5, HAX1, PDIK1L, KDM2B, LIMD2, TSLIG2, ATP13A1, WNT6, TUBG2, SLC24A1, CMIP, NME7, ARHGEF19, NDUFS1, SCAMP5, DET1, UBE3B, ZSCAN26, VIRMA, EMILIN1, APOB, TET2, PABPC4, TESMIN, MACO1, STARD3, SETD9, GRM7, MAST4, FOXN3, LIG3, MRPS30, H2AJ, CFDP1, NICN1, ZNF668, TRIM5, AP5B1, SPAAR, SLC19A1, RMC1, ASXL2, FOXN4, SBF2, MXRA7, BAG4, LMF1, JAZF1, USP14, GNL3, TAF11, USP36, PELO, ADM, ADAM17, S100PBP, HAUS6, RPS26, ADARB1, TSC2, SUOX, CLN8, SKA2, EML6, CEP192, WIPF1, HOXB9, CCDC116, IKZF4, DDTL, SH3TC2, SDC4, ZMIZ2, FGF2, MCL1, BAG6, CRTAC1, HCAR2, TOMM22, ENPEP, HLA-B, PGP, MTSS2, ANAPC4, PSRC1, OVCA2, ENDOG, HBZ, C4A, EXOC4, ARL17A, HNRNPK, TEX9, ELL, NDUFS3, NFS1, BDNF, NUTF2, PLA2G4B, AFAP1, ISYNA1, ZDHHC18, C20orf203, CATSPERZ, MYO15A, RPP25, NBPF1, GNAI1, COL4A1, GPR88, PLTP, EXOG, UBE2L3, GYPE, NDUFS5, MUC1, DDT, EYA2, ZNF71, HMGN3, USP53, GH1, PROX2, GIMAP4, SLC25A12, IK, HERC4, MCF2L, PRDX5, CRLS1, SMG6, PDF, RFT1, AIF1, GPCPD1, MAFB, HPR, ZNF419, PPP1R13B, KIZ, LRP3, NUAK2, TUBB8B, METTL21A, COPRS, RFTN2, DISP2, YWHAZ, MAEA, RAC3, PRDM8, CENPO, ASCC2, NAA60, AKT1, IGFBP6, MEAF6, ZSCAN9, PTH1R, PDCD6IP, TRIOBP, MLXIPL, GNMT, A2M, VIL1, FLT1, THBS3, PCGF3, ZNG1A, ZNF408, MEGF9, POFUT4, MMP16, MSH5, PLCE1, ZNF713, DDX17, CDYL2, RGS19, SPATS2, CCDC61, GIGYF2, BNIP3L, HMGXB3, SEMA3F, IGF2BP2, KIF24, LPL, CEP68, IP6K3, NOS3, ITGB5, CPNE4, PKN3, ABCG8, NRN1L, MYH7B, THBS1, SIK3, UPF3A, YDJC, LRRC37A2, ALOX12, DGKD, KANK2, TIGAR, THAP3, TMEM60, NPC1, DPY19L3, CADM2, TRMT61B, GSTM3, HYAL1, CEP170, MYCBP2, NET1, PHC2, MAPK15, ATP8B3, SLC5A6, FDX1, CTNNAL1, GLP2R, HMGB1, NADK, ZNF641, PIM3, RMDN3, IFI35, MFSD6, SLC38A2, IGHMBP2, CYP2A6, FARP2, NTHL1, SSR3, PITPNC1, B4GALNT1, TIGD6, PACRG, RAB24, DEGS1, RNF123, ACOXL, ZNF638, SNRPC, RGS12, CNIH2, NFATC4, LAMP1, PLD3, COMMD7, NANP, STK24, PLA2G6, NDUFA2, CSF1, RBFOX2, GCDH, SDHA, WASF3, HSD3B7, SCD, FCGRT, TERF2, ABHD12, PTGER3, CALR, MBD2, PNPLA3, SMARCA4, PAWR, CIMAP1A, SREBF2, TAS1R3, PRMT6, PAFAH1B2, LRRC45, BMP1, HIRIP3, GATD1, ATRAID, IRF5, LTBP2, DCAF16, GSTM5, ZNRF3, SLC33A2, TP53, PROCA1, APOC4, NEDD4L, ANKDD1B, AXIN1, APOL5, ARPC3, RAB1A, NBEAL1, AGPAT4, PGPEP1, ZSCAN29, SSC5D, RAB26, LLGL1, SNX11, TNFAIP8, CEBPG, FLII, DPAGT1, NUDCD3, SLC35E2B, DNASE1, ACSS1, TCEA2, ZC3H12C, FNTA, ACVR1C, HDGF, PWP1, TSPAN4, RAD9A, NSG2, HCRTR2, ARHGEF25, RNF157, ATP1B2, FAM180B, DEF6, LNX2, IVD, ABCA1, GSTM4, ZFP28, PEX6, CHAC1, AAK1, PCK1, FNDC3B, TRIM65, CLEC4M, MPI, CDC20, WIPI1, CLDN23, NTN5, YES1, ACE, OCEL1, EMG1, EPM2AIP1, GSTM2, WBP4, PISD, IFT81, CIAO3, LRRC10B, SENP2, ZBTB7B, CIRSR, LACTB2, HYOU1, NFKBIL1, YWHAQ, ARG1, TMEM108, SLC48A1, SLC2A4RG, ZBTB45, ATP2A3, IPO8, INTS4, LRRC69, CIAO1, TEX14, TSHZ2, AOC1, IPPK, FHL3, RPS6KB1, YPEL4, CXXC5, PSMG1, NPIPB9, MRPS6, ATP5MC2, FGR, KSR2, RFLNB, EGFL8, ZBTB20, CDK2AP1, SKAP2, SV2A, RIMKLB, MRPS14, SIRT4, PCNX1, GIN1, ERGIC2, RHOA, XRCC3, SPOUT1, ADAM10, PGAM2, ULK3, TOM1L2, IP6K2, HLA-DRB5, KANSL1, SPDYE5, MST1R, THRB, ZNF513, FAM227A, SH2B1, BMF, UBAP2L, TTC19, NMT1, IGSF9B, SP4, FBF1, HAGHL, RBPJ, FN3K, MAN2C1, VIT, WDR12, MRPL21, TRAF4, PRKAR2A, CLN6, RSBN1L, EPN2, RAPGEF5, NPIPB7, TEFM, HMBS, CLCNKB, COX14, ZMAT2, GSTT2B, SHROOM3, RANBP10, PHYHIP, SHANK3, ZNF571, CNOT9, MZF1, DDX42, TSC22D2, EFNA1, BCL2L11, CD300LG, NLRC5, ELL3, VMA12, SNX19, CD81, CPA5, ESRRG, FPR3, B9D1, MPP3, USP19, ZNF23, FRRS1L, OGFOD2, TBL2, STRBP, ZNF672, MST1, TMEM219, SLC16A13, IQCN, ZNF148, PRR14, SLC12A8, FST, CNTLN, NAA16, BAZ1B, CBX3, UBE2R2, NCR3LG1, R3HCC1L, DAB2, COPG2, EEF1AKMT2, TMEM258, HOXB8, STC1, ATP6V1G2, TTC9B, KLHDC10, INTS11, RBL2, CETP, COG8, UTP11, UQCC5, XKR9, PPM1A, TIMD4, DNLZ, AGPAT5, CHST4, XPO1, SLC5A11, DOC2A, KMT5A, ARID5A, EDNRB, UTP4, STAB1, TTC39B, PDCD5, TRAK2, C1orf56, ZGPAT, VGLL3, NEIL2, INKA2, UPK3B, CORO1C, HOXB6, CYP17A1, HLA-DRB1, ACER2, EVI2A, LHCGR, DNAH10, MTCH2, TUSC3, CASTOR1, TRIM63, NDUFA7, DDX5, SLC26A4, ACOX1, FAM185A, CES1, TRAF3, CCDC77, KDM4B, TFDP2, GALNT2, KCNJ2, CAMTA1, SEMA3C, HMGXB4, ZNF263, TOP3A, CYP1A1, BRICD5, FGF9, SLC2A4, ATP2B4, NIPSNAP2, MTREX, PPP4C, PRIM1, HIPK2, HINFP, ERBB2, VEGFA, ZNF667, PSTK, TMEM127, FGD5, MTRFR, CPA4, HOXB7, PACS1, WARS1, CSK, POLR1A, ITGB6, FILIP1, GPAT2, GYS2, QRICH1, MED19, INHBB, CHSY3, BLTP3A, NEIL1, CNIH4, SOX7, GRIK2, CENPW, MSX1, PXMP4, BNC2, PEG3, TSEN2, DPYSL4, PLXNB2, MGA, QKI, LRCH1, SPRY4, USP35, ZNF341, ARPIN-AP3S2, THNSL2, UBALD2, COL7A1, SNX10, HTT, PMPCA, ZBTB42, PHC1, KIAA0753, SHBG, ATP10A, FEN1, SRRT, RBPMS2, SLC33A1, CPXM1, DMAC2, VCAM1, ODF2, ZZEF1, NEK4, MIF, SESN3, JMJD7-PLA2G4B, PSMB7, RRAGC, ZNF664, LRRC8C, ASXL3, LMAN2, RERE, HLA-DQB1, FURIN, SPATA31C2, UBASH3B, TPRA1, DTD2, CDH1, PFKM, HHIPL1, PCYOX1, PALM2AKAP2, RHBDL2, HM13, EEF1G, VAMP2, TSC22D4, NR1H3, CEP95, KIF3B, YIF1A, CCDC92, SIRAL2, CAPRIN2, TRPS1, RBBP5, KCTD13, LEKR1, SENP7, TNFSF13, JPH2, JMJD1C, ADGRG6, DAB2IP, ZNF646, LTBP3, MEST, ATG9B, HOXC5, CARF, SUSD2, IDUA, ARFRP1, CEP83, BNIPL, TMEM81, SERPINH1, CLIC4, BRI3, PPP1CB, PTPN11, GLE1, RRBP1, ZNF582, MAP6D1, HERPUD2, MPHOSPH9, LEPR, CABLES1, CDK11A, PDE3A, MAST2, CCNE2, CPA1, RNF112, POLI, MKRN2, HLA-DQA2, RSRC1, JMY, IGFBP5, MAST3, DLAT, LTBR, ARPC2, APOC2, SREBF1, HNRNPA2B1, STK36, SPAG4, PCMTD2, RNF103-CHMP3, COX5A, KCNJ12, ERLEC1, RFX7, ZBTB38, CCT6A, KCNU1, OR51E1, MRPL38, RETSAT, HMGCR, UBAP2, ZNF76, NOP58, ZNF554, ZNF200, IMP3, ICA1L, TLCD1, ADH1C, NID2, SDC1, LAMB1, FAM219B, TMBIM1, DGKQ, EXOSC6, LDLRAP1, RPUSD2, ALKBH5, FGFR1, TC2N, CDKN2C, FCGR2A, BSCL2, NUCKS1, FUBP1, DTX2, ASB16, EVI5, ZNF800, PIDD1, ZKSCAN5, TSKU, SENP3, ZFP1, CELF4, FFAR4, EIF3C, UBTD2, CACNB3, ARNT, PDGFD, EIF4G2, PPP5C, HOXC8, IL6, AP3S2, PRR16, LITAF, ANKRD44, TCF7, SNAPC4, EYA1, TAL1, ACTN3, ARL17B, HRCT1, ATP13A2, TFEB, BARX1, EDC3, CHFR, SLC37A4, SSTR2, PDGFC, ZIM2, CPSF4, MPV17L2, GNA12, L3MBTL3, FXYD1, ELMO3, VN1R1, RGS17, SLC2A11, PHF19, SPTBN1, FERMT1, UBE2I, ARSG, SLC20A2, RABGAP1, ITCH, SLC14A2, N4BP2L2, ATP5MC1, ADK, RSPO3, YJEFN3, SLC67A1, PLPP5, SEMA3B, HOXA11, BCL2L2, BTD, DNALI1, EPHA2, YLPM1, C1S, TRMT10A, GJA1, RAB2A, PDIA3, KLHL8, MFAP5, MRPS26, PLEKHO2, SHTN1, GAB2, LILRB5, ZNF362, XPR1, HSD17B12, CORO6, MUSTN1, TMEM165, CPT1A, EFCAB5, FAM13A, CYTH1, JMJD8, MAPKAP1, NT5DC1, ESRRA, ERLIN2, HDDC2, TSPYL6, JOSD1, PFDN1, ENTREP3, ANK1, EIF4A1, CILP2, SEMA3D, VPS13A, GUCY1B1, MLH1, FAM162A, AMT, SPATA2L, TBC1D13, UQCC1, ARL14EP, TBX15, DAGLB, CDKN2B, DLD, MAP2K6, ATF1, NDRG4, TCTA, METTL25B, UBXN7, GPER1, PHIP, SPECC1L, MAK16, CCS, DPYSL2, NFIX, EXOC7, RASSF1, WDR76, CDK11B, LRRFIP2, RBM6, MRAS, TMEM167B, EIF3CL, CHMP3, MARK3, ABTB1, VEGFB, GOLGA4, KDM3A, MAP1B, MAST1, AGAP5, PLEKHH1, PHLDB2, STEAP2, LOXL1, EML3, BMP2, DCLK2, ADH1A, AFF3, ROM1, ZFP36L1, CRIP3, GID8, KLC1, ERLIN1, BCL7B, ATP2A1, PLEKHA1, NRG1, ACVR2A, ZCCHC8, KLF13, IFT38, HERC1, GALNT6, HORMAD2, CAD, IRAK1BP1, MIP, NEURL2, FAIM2, ARHGAP1, ZFHX3, ACAP3, CAND1, TSSK6, PLCD4, FBXL18, ZDHHC6, CDC16, CEP170B, MLH3, RCVRN, M6PR, EIF2S2, EXOSC10, GPBAR1, SF3A3, TRIM8, DNAH17, TRIM24, ACHE, PNPO, MB, NPEPPS, SGCB, LRRC24, TMEM150C, TRIM13, KAT8, ADCY3, YAP1, BCS1L, ACVR2B, RPAP2, C19orf47, TGFB1, EDNRA, AAGAB, DENND1A, ERICH4, MARCHF5, COL8A1, POR, FKBP2, CCDC12, SSH2, PKD1, PRRX1, PROCR, RBP4, GOSR2, ABCG5, SLC9B1, NAB1, COL6A1, C10orf88, ZBED5, RNF130, ZNF652, SEMA5A, BRWD1, TNFSF10, OBI1, MFAP2, C4B, TIMM17A, SPRYD4, GRB14, MYO9B, EHBP1, IRS1, PSD2, RMI1, SCAMP2, C1GALT1, SSC4D, ILF3, SLC12A4, IZUMO1, IRX3, CDH13, TSC22D1, CDH11, FNIP1, SMLR1, HSPBAP1, DHODH, THAP9, OTUB1, TRMT6, ZDHHC24, PGS1, UBAP1, RALY, SORCS2, LLGL2, ZNF827, FADS1, ATP8B1, SNX31, RALGAPA1, IRF2BPL, FLRT2, NDST1, TNRC6B, TMEM176A, B3GNT9, TRPC4AP, G6PC2, LKAAEAR1, MLXIP, SCAMP3, PNPLA2, E2F1, SSBP4, APOL6, SRR, MKRN2OS, ID4, SH3PXD2B, ERP29, LSM4, PRUNE1, CCNA2, ROCK2, RNF40, TIPARP, C14orf39, TMX2, HOXA9, STEAP1, SERPINF2, OPRL1, SPTAN1, VPS53, CITED2, LOC400499, TMEM176B, DRG2, HDGFL3, SLC26A1, FES, BCKDHA, TMCO6, CTSB, FLNB, KPNA2, TRIM28, FARSA, MDK, FUT1, PPP1R16A, NAGLU, MXD3, GSTM1, DNAJC5, DYNC2LI1, CPEB4, NFE2L2, SMC4, CCND2, CWF19L1, TMEM170A, TAGLN, GTF2IRD2, TUBA1B, SEL1L3, PRDM4, EEF1A2, TMEM147, QTGAL, XYLB, TCP11, MED24, USP37, SPDYE16, RNF207, C1QTNF4, NDUFAF3, STEAP1B, INSR, TOM1, ZNF142, GUCY1A1, LIMK1, NISCH, RAPGEF4, SKIC2, SRD5A3, MCRS1, H2BC5, CEBPA, PLK2, CYBRD1, PLPP3, SETD2, ABCA8, CYB561D2, NSFL1C, DALRD3, SRA1, FAM117B, TUBGCP4, MAFF, DND1, PSMC3, MAP3K3, SNN, RIC8B, HIP1, LEMD2, GPX1, PTTG1IP, ME3, WDR55, DMRT2, AKTIP, CDKN1B, RHBDL1, PLEKHM2, NPIPA3, PIH1D2, NPAS3, CABIN1, MICU1, ILRUN, MARCHF2, SDCCAG8, HCAR3, SULT1C2, EXOSC5, MPND, RNF215, EDEM3, FAM234A, ZNF470, LMAN1, ALDH2, ATXN2L, TLR9, GSK3B, FDPS, NPNT, HCN3, GNAI2, FRK, CDAN1, GPANK1, POLM, HMGN2, DHX36, STMN3, XPO6, RBCK1, TPGS2, AP1S1, FNBP4, TIMP4, ADAMTS7, ZNF100, GSC, HSPA4, TRIM73, NFE2L3, KLF3, CLCN6, TTC12, CEP76
